Gene lists read by software from the paper's tables and supplementary files (Rummagene). Names were converted to human gene symbols, whatever the organism studied; row order is not kept.

Genes (2161): ZSWIM3 NCF2 LRRC59 TMEM116 GEN1 SPIN3 PIM2 BOP1 NQO1 RAP2B LSR MYO1F ZWINT SCUBE2 GCNT1 FANCG RCN1 KCNH4 MBOAT1 FLCN DLD RIC3 CCR4 METTL1 GART CEP85 GPR157 TOMM40L GPKOW HELB TMED3 TP53I11 IDH2 MYO5B C12orf75 PPIF SLC27A2 HNRNPF NFAT5 MND1 PIK3IP1 NFATC2 NEIL1 FLACC1 ACACA ZNF10 MED18 MYBL1 WDR89 TET2 NUSAP1 CAPN2 CRTC1 PRKCQ NAP1L3 ZNF610 LTB4R ULK3 CD48 PPP5C PARP6 H2AC4 LGALS8 TOPBP1 SYTL2 TMEM258 REM2 TMTC3 PKM TRIB3 LRRN3 SERAC1 ROR1 FMO4 PSMA4 CDCA8 CD59 CCNF RAB24 RPS6KA5 ODR4 SIRPD GALNT10 ACOT9 ATF6 GAB2 SAMTOR CDKN2A FAM135A NUDT15 RHEB RRP12 PXN SLC49A4 RPL21 PYM1 BMPR2 LIN37 STOML2 NRROS IFI35 JPT1 IRF7 BASP1 DHRS13 ZNF254 SGCB P2RX7 ZNF774 RECQL SLC12A7 FAM228B CIITA SEC62 SRGAP2 FUCA2 BRD2 TLX1 ROPN1L GNS UBE2Z SPI1 PMVK ERN1 ARHGAP4 ANXA2 BZW2 TRIM32 BFSP1 SNRPA1 PIGL MAGEF1 NBEA MCM3 IRF4 PSMB9 NR1D2 PIF1 ZFP90 NONO DRC2 ADCY7 NUP210 NUP133 DAPK1 TNFAIP3 CCL20 VEZF1 IL7R UBE2C NKG7 CWC22 GPR132 BUB1 MMS22L EGR1 PCGF6 TBKBP1 APEH SYP CATSPERE GABARAPL1 TMED9 KCNK5 EVI5 CAAP1 ADD2 ZMYM5 FHL2 RNASET2 DHRS3 FSD1 SLBP ARMCX2 MCM2 GGH HEATR3 GLB1 VDR BNIP3 SAMD10 PLAUR SCCPDH MAML2 SNRPD3 SLC2A1 RGS16 EXOSC2 SOCS3 NME1 KRI1 ZNF91 MBNL3 SPMIP4 ACTB CHGB SERPINB8 TULP4 SNX18 SIPA1L3 GRK6 CSF1 ESPL1 H2AC20 E2F1 GALK2 FLT3LG AKTIP TPX2 RASA4B C21orf58 CTSH LONRF3 DNAJC12 SPDYA RRBP1 CARS1 ZMYM2 MDM2 BMPR1A NCR3 H3C12 RGS1 FER TIMP1 AFAP1 E2F5 RNF125 ABAT DVL3 SELENON SNTB2 POLH SRXN1 PSG3 PKP2 CD3E CAMSAP2 POLK PIK3CD NUP93 HOMER2 SLC9A7 H2BC26 EME1 RAB5B MAPK14 KIF5A XRCC3 GLG1 RPP25L AHR SUV39H2 DCAKD LYZ TLR5 WDR36 IPO4 SVIP SLC29A3 ATP5IF1 HYOU1 BRCA1 ANGEL1 DNAJC5B CHDH ATF1 CSGALNACT1 IPO9 ADTRP RGS14 CBFB ARHGAP11A HAUS5 TRIM47 ANKAR TUBB4A CCPG1 MTFP1 PXMP2 XYLB SNX25 DENND2C IMPDH1 BORA CKAP5 MINPP1 CEP170 TMEM106C SPP1 PLET1 SEC61A2 MARCHF2 MED31 SREK1IP1 ABRACL CD101 SHH INAVA STK38 PRKAA2 KEAP1 PRR11 PSMC3 SIRT1 PCGF3 GPR65 ANPEP RFC3 HJURP CAMK2N1 CFAP418 TNFSF4 TMPO FTSJ3 SVIL SDCCAG8 FAM53B H2AC14 ZNF827 RBM11 TALDO1 ZBTB7A CCT6A LCK BCL2L15 ST3GAL5 TRAP1 CDCA7L ANLN PKD1L3 PFKP GSTO1 IL22 PPP1R2 IVNS1ABP THOP1 NRN1 IRAK1 TESC ANXA4 CSNK1E SPAG5 RNF144B RASA3 PCED1A PPAT HMOX2 CFAP263 ARHGEF1 UBASH3A ITGAM RPA3 SMAD3 WAS BTBD8 UBC GSAP LEFTY2 SLCO5A1 PARP15 NIBAN2 ERI1 EBP STX3 FLVCR2 NIP7 GEMIN4 PRAG1 SYK TNFSF13 H3C10 CST7 HLA-DQA1 KCNC3 SAMD3 WBP4 MEOX2 NUCKS1 PTK2B SLC37A4 S100A4 SAMD12 CATSPER3 ZDHHC23 AUNIP HLA-DMA GNPDA2 RAP1GAP2 ZNF582 CKS2 SLC9A9 NCKAP1L C1QBP BCL2 CDKN3 VNN2 STARD4 SLC25A5 NCOA1 PKIA SELENOI OR4N2 ZWILCH TOMM34 ELK3 ATP1B3 MRM2 EHF PSMG3 ID4 CRTAP ARHGEF18 ITIH4 PREX1 RBX1 CCNE1 SEC23B ATXN2 H2AC7 FBRS CCT3 TGFBI GIMAP5 CHST10 POGLUT2 ROGDI GYPE MOSPD2 THBS1 RAB11FIP3 ANKH ZBED11 NDUFAB1 COTL1 SLC14A1 AFF2 CRYBB2 KLF8 PRKAR1A MRPL16 ELK1 NUMBL KIF18B FZR1 GSDME ACTR5 ZSCAN16 PHF21A ZNF763 IL18RAP CDK9 ZNF688 SLC16A2 CLTA TSPAN14 TRIM65 NOP53 ABCA2 TIMELESS HPSE PPARG DACH1 SRSF2 ELK4 SMAD2 FZD1 ZNF362 NUDT11 RPN1 PHYHIP MED1 PLK1 P4HB BCS1L PDE7B PTGDR BLM POGLUT1 TEX30 EBNA1BP2 CLVS1 VAMP2 BAK1 ORC1 YPEL2 MCOLN2 KIF11 NTAN1 TUFT1 SELENOH KLF5 BRIP1 CDC45 PTPRJ CUL4A ARHGAP45 SUPT3H WDR4 ZNF470 ZNF219 MSH2 ZC2HC1A NFIL3 GRAMD2B EVA1C GJB6 FBXL8 SEPTIN10 PKMYT1 DHRS11 LRIG2 KRCC1 IRF1 MORC2 ADGRL1 FAM174B WDR5 SGPP2 IL21 ZFP36 PTPN14 GNA15 EML3 PUSL1 SUOX SOS2 IL31 RAB18 SELPLG DNAJC1 PPP1R16B GABPB2 PSMD10 GNPDA1 PLAT INPP5D PHF5A CDHR3 STIL GPC1 WASL SH3D19 BSG CALD1 GTF2F2 EDEM2 STAG3 RAF1 XRCC2 ARHGAP5 ENOSF1 TBXA2R SPIRE1 KIF24 COA5 CYP7B1 THBS4 PPP1CC RCN2 PSAT1 SAV1 OCIAD2 CDK2 DLGAP5 YAF2 ATG14 IRF2BP2 USP12 ARHGEF39 MKI67 CENPA GGT7 ZNF600 STAM2 TPM4 RFC5 YBX3 MAPRE2 ZNF154 SUSD3 ABLIM1 PDE3B SREBF1 NUDT1 TMOD2 ZNF546 PLEKHM3 CKS1B GORAB VAV1 RPL24 POLD2 ZDHHC15 MAGED2 CDK5 CDCA2 ZGRF1 ACAT2 FAR2 HACD4 MAP4K3 SLC38A5 TRAF2 FNBP1L CCND3 IL15RA H3C8 CYB5A SLC7A5 APOL3 GPAT3 TRAF6 KLHL8 FERMT3 HLF BCAS3 DAZL CNR1 H2AC25 EBPL CORT ERO1B XBP1 SRFBP1 PHGDH LAS1L ZNF100 FLNB AHCYL2 SLC22A17 ZNF528 ERP29 DYRK3 HDHD5 PCNX2 ARHGAP25 CDC7 FADD DOCK3 STK3 SAMSN1 AJUBA PFAS H2BC17 RUNX3 H4C13 SLC4A10 FBXO34 SPTBN1 SRSF9 TUBGCP3 CCDC141 ZNF853 RIPOR2 ATG7 KDM6B HOOK1 TFAP2C ALDH5A1 TUBG2 TOB1 TGFB1I1 SHMT1 GRIP1 DTX1 ENDOD1 SPC24 RPA2 ARHGEF11 LRP8 POLD1 CYTH3 CCT7 TOP2A CLCN5 H1-5 COX7B ZNF398 BAG1 ODF2 SSBP4 NKD1 ZNF280B LRP6 FEN1 CTLA4 CD86 DUSP4 NUDC ZNF607 UPK1A ARL4D ITGB7 OTOA H4C15 KMT2E RPP38 NR2C2AP DENND5A MMP2 P2RY10 SCAF1 SASH1 NOP14 LIME1 CRYBG3 CBLN3 UGGT1 GPI GPR34 DEPDC1B FOXP4 FOXP3 PRC1 ANAPC1 EIF1B GDF2 CACNA1C WDR46 TSPAN18 DYNLT1 CEP126 ZNF555 FCRL4 PSMD13 ATMIN VSIR IL7 DUSP10 XDH IL2RA POLQ PDCD5 OFD1 HDAC11 SEPTIN8 ZNF678 RALA KPNA1 HAX1 PMEPA1 TAGAP ZNF567 ERI2 ELOVL6 OR5M1 CCDC71L NSD2 KCNMB4 SNAI3 TXLNG FZD3 IKZF5 ZNF135 TMEM170A H2BC11 TNFSF13B ZNF284 SAT2 P2RX4 IL1R1 GZMA PWP1 GRAP NCALD EIF2AK2 HDAC1 LHFPL6 ATRNL1 PFKFB2 HS3ST3B1 POLI LRIG1 SEMA7A TRAIP NECTIN3 MDM4 NR4A3 PIH1D1 NAE1 KLHL29 ZC3H14 MIF4GD NFYB CENPU PFKFB3 CYP1A1 RXRA WIPF2 RAB37 SLC16A3 UBIAD1 CEP112 MIF PDE7A HMMR SCML4 SLC39A7 USP53 ZNF260 AOAH ZNF283 SNAPC1 SIRPB1 SAMHD1 KL AKR1A1 RWDD2B CD99 H2AC16 HNRNPH2 ZC3HAV1L DIAPH3 PRPF19 DGKD SEC24D DSCC1 KNOP1 MT1X LRRC1 ZFP37 ACER1 SNF8 ALDH16A1 SMARCD2 SNRPD1 CASP7 ZNF836 PRKD3 POU6F1 NIPAL4 RASSF2 CSF3R CCL5 U2AF2 FAS TIAM2 ESYT1 DOK2 L3HYPDH EIF4A1 TGFBR2 SHCBP1 DLGAP4 KIF4A RASA1 E2F6 GIMAP4 RBL1 CNOT4 CD24 RIMKLB CTSL NIBAN1 GFI1 ELOVL4 RECQL4 BBS5 SOCS4 F2RL1 FUT7 POLE2 SLAIN1 PLGRKT CLYBL KLHL24 SPRED2 TP73 MYO1D ABCD2 CD69 AREG POLR1B NOD2 ARHGAP33 RBPMS CDC25A ENOX1 LIG1 PTRH2 INPP4A RTP4 MTAP VWA5A SUN2 ATP13A3 DPP4 KAT14 CCT5 CLTC DDX55 AAMP EBI3 MPHOSPH9 GDPD1 ZC3H12D RALGDS STRIP2 E2F2 DIXDC1 DENND11 NCAPD2 FAM117A ARHGEF5 RFC2 P2RY8 FAM120A USP27X CIT CDK1 IL10RA TTN RCSD1 E4F1 SCGB3A2 EIF4A3 TMIGD2 PLK4 LRRFIP1 EMP1 ANKRD49 CBX7 ADA2 PGM2L1 JMY RFC4 YPEL3 SLC38A10 PLOD1 WNT5B DNA2 IMPDH2 PHF2 PLCL1 PLCD1 H4C1 MYBL2 SLC37A1 PTPN22 PARP1 SLC1A5 TUBA3E NHP2 TTC3 KIT JUN RAB33A LYAR CCDC186 SOAT1 SFXN2 ENPP2 SLC7A11 MCMBP KIF2C GINS4 TPP2 TRIB2 IKBKB HLA-DMB TMEM71 SARDH ZNF280D DOCK11 PRF1 MYH8 PYCARD RASSF1 YEATS4 CLIP3 ZBED6 RRM2 QPCT PRKDC RHOU EP300 MRPL58 PIK3R6 EMC8 PPIH GGA3 TP53INP2 WASF1 CDC23 PTGER4 CETN3 CDK13 FANCB TRPC1 PSMB3 BUB1B MAP3K1 AGPAT4 MORC3 BCL3 SRP68 H2BC14 NIPSNAP3B ATP8B4 USP35 OSTF1 ADA STT3A KARS1 GCC2 MCPH1 ICAM2 POLR2J PTHLH TRIP11 RARA TCEAL4 MZB1 H2BC5 SEC24C TC2N DYRK1B MRPS33 RRP1B COL6A3 TCFL5 MID2 TAF11 BAG3 USE1 UBASH3B SLC19A2 KEL CHRNA6 PDE4A EP400 HENMT1 MAP4K2 CLDN1 CDC37 CCT4 MAD2L1 GPA33 CNIH4 PTK2 SMAD7 DTL FBXL20 ZNF429 KIF4B NMRK1 AP2S1 LDLRAD4 MAP3K5 KCTD13 OSTC TK1 LSM1 CALHM1 CD2 SPON1 ATP7A EIF3B LMLN IL1A BIRC5 PTGIS HSP90AB1 GXYLT1 TTYH2 RBFA CTSW CREB3L3 ACYP2 IFNG PCID2 CDKL5 CASK GIMAP7 HGF RHBDD2 MYORG E2F7 COQ2 LETM2 CSNK1G3 RASGEF1B CDC6 ZNF211 CDKN2C EXD2 FAH ATP1B1 OLFM2 TAF5 IMPG2 FKBP4 CRTC2 ZCCHC14 CYC1 CCNE2 IFITM3 PLAGL1 CTSO MRPL12 SCN3B YPEL5 H2AJ C16orf54 BCL2L11 IGFLR1 DEMA1 HCN2 TRIM28 ODC1 IL3RA IRS2 ZNRF1 FKBP5 CHKA CPT1A PSMA3 TNFRSF8 ZNF184 GINS2 TRAF1 CDK4 LY6G5C POLE MT1B SLC25A10 NRSN2 ARNT2 KLF2 OR5B21 CASD1 NOL6 FANCA TFRC IRF2 PATZ1 H2AX HACL2 TSPYL2 LRRC63 SUSD1 PLK2 PAGE5 APMAP DHX15 CREBRF SLC13A1 SCML1 DHX33 NR3C1 PSMC5 HIC1 LMF1 ATP12A DNMT1 CCT8 ZBP1 SFMBT2 CALML4 ZW10 TNFAIP8 GMDS PTEN NRIP1 GBP3 CHAF1A HYAL3 AFG3L2 TTK C5AR1 CCL7 ANKRD11 TSHZ2 KIFC1 CREBBP MXD1 GIPC3 WDR54 EMP3 RAC2 CCNJ SC5D MEAK7 CENPO MBD1 ITM2A ASF1B CEP152 ADGRE5 PUS7 FH ITGB3BP RPE CDS1 CALHM6 CACNA1I ADSL NEK2 ABTB3 MT1H HCST TKTL1 NTRK3 LAIR1 CCDC174 FCHO2 PRPF4 CCT2 ZNF274 NDC80 HK2 RYR1 RPN2 ARID5A IQGAP2 ASPM ECT2 CBR3 CXCL12 ALB HIVEP1 AKT3 CDC25B NF2 STRADB AP1AR H2AC8 H2AC13 HELLS IDS KNSTRN NUP35 TMEM117 AQP3 NIPAL2 SRPRB PRIM1 BNIP3L TRPC3 SF3B3 SCRN3 WDHD1 MCF2 MAGI3 HCAR2 RAD54L POLA1 MEST HKDC1 IFRD2 ADAM8 SCOC ESR1 MMP25 FLNA HNRNPR CLSTN1 MYO7A HMBS DEDD CNOT7 RASGRP4 CEACAM1 FMNL3 TNFRSF11A MYD88 MCM4 NEDD9 ERBIN SLCO4A1 RGS2 C3orf62 CHRND PPP1R13L RPTOR AHSA1 PCMTD1 MCF2L2 ARL13B PRR7 UBE2T EIF4E3 IL6R IARS1 CENPM PCYT2 SLC7A8 CD79B TIAM1 MAP3K8 ZFP14 KDM4C FGF10 MRPS12 GMPPB KNTC1 MYC LMO4 ARHGEF9 CBX3 PNP DMC1 SLC25A13 ERCC6L ZNF430 PDIA5 MCM7 ERCC6 DOCK8 ALG14 CCDC167 ANKRD42 PHC1 TSC1 SLC20A1 BUB3 IGF1 POP1 ALG13 NFATC3 NLRP1 PHLPP2 BTBD7 IKZF3 S100A6 PRIM2 GZMM WBP2 H3C2 FBXL12 PLXNA3 UHRF1 TNIP3 ZC3H6 RAPH1 UQCC2 CAMKK2 PPIP5K1 PPP2R1B GFRA2 E2F8 NCAPH SSH1 GBP1 VRK1 MRPS35 UBE2E2 PLA2G15 MAP9 TRAPPC2L IFNLR1 PCYOX1 NOP56 CD80 RPL17 SNRNP48 HROB SSRP1 TSC22D1 KMT5B DNM3 PREP DNPH1 UNG KCTD17 PRMT5 H2AC6 EXO1 H2BC3 BICRA ATP11C SKA3 ZNF483 RRM1 PSMB2 FAM110C SRSF1 RNF38 BTG1 MPI TRAM1 AK9 CD8B ANTXR2 TRAK2 GNL2 SMARCB1 HOMEZ DEPDC1 GTF3C6 IL17RA SH3BP5 RCBTB1 BPGM PDCD11 RABL2B SLC35D2 ZNF358 FAM124B IFNGR2 PRAF2 B2M MYOD1 KCNA6 CORO2A TMEM135 ESRRA ADD3 JAKMIP2 OSBPL3 PTGFRN TRIM25 COG5 SLC20A2 BTG3 ZCCHC2 SLC43A1 ZNF469 ZNF235 KATNB1 ATG4C SPA17 PIEZO1 KLRF1 MIMS2 TSLIG2 KRAS SEC13 TRADD WDR62 H2BC21 MIS18A HERC5 TPST1 TMOD1 EARS2 HOXA11 GSTT1 MKRN1 POP7 PGR SFMBT1 CLEC4D C1QTNF6 HVCN1 RAD51C IFNAR2 DLX5 TRMT1L NPC2 KIF22 ZNF253 SGO1 CLSPN STK10 GUSB WDR12 HLA-DOA ATP5MC3 MRC2 ALG5 SH2B1 SLC19A1 EIF2B3 NHEJ1 H2AC17 CXCR5 TARS1 FBLN7 MELK PIM1 DBF4B MVB12B HIVEP3 LSM4 USP5 CYP4V2 AASS BCL6 SERTAD2 BAX SELENOM EGR2 BTK JAK2 VCL SLC24A5 ETV6 IGSF9B CD44 MRPL3 PAK1 CLEC4A CD300A ABHD5 SRA1 TOMM40 FIBP TMEM126A CENPH PTGS2 COMMD1 FN1 IL5 HNRNPL ITGA3 EIPR1 MLXIP ID3 CNGA3 H3C11 CDCA5 PDIA4 PIAS3 UBXN8 ANKFY1 MAPRE3 HSPA9 VIPR1 RACGAP1 SS18L2 CENPW CTSS CCR1 NOTCH2 PIR CD200R1 H2BC9 BCL9 NOSIP NDC1 PRICKLE1 FRMD7 THEMIS CD40LG NCKAP5L FBXL4 SLC2A4 ELAVL2 GLB1L3 DYNLT3 ZNF391 DYNC2I2 ZNF354A GDPD3 GRAMD4 MCM10 EBAG9 LRRC10 GALM PRKAR2B TXNIP EXT1 TRIP13 GPBP1 RRP1 GPSM2 INPP5F NELFCD ZNF768 ETS2 ACVR1C SYVN1 ADAMTS6 ETAA1 TXNRD1 GPHN HBEGF TSLIG3B GINS1 APOD HPGD WBP1L MMGT1 MRPL18 IKZF4 VASH1 TROAP TNFRSF1B SOCS1 CA5B KCNA2 AMN1 DENND6A LTBP4 STARD3 IGFBP4 APOL1 SBK1 SMNDC1 NOS3 SNRPB PTAR1 ZFP28 BRPF3 SCRG1 HK1 ZNF175 SNX5 OPCML TDP2 CSPG5 PPM1M H2AZ1 OR7E24 LIMS1 APOBEC3F RFC1 FARP1 NPAS2 MTA2 LDOC1 PPP1R13B PRDX1 FAM117B GPD1L SAMD4A GCA GBP5 RBL2 KANSL1L IL4 PDGFB GTSE1 RNF149 SND1 SUMO2 LIG4 ATAD5 CCNA2 MAP3K21 SKA1 CLUH ITGAE POLR3H PCNA ZBTB18 PSMD14 PPOX NUDT7 AAK1 MAGT1 USP45 HSD17B3 MCM6 IMPA1 CLPTM1L CHIC2 CENPX EGLN3 CHP1 ZNF287 SMCO3 SULT1B1 PAX8 NOP10 UBALD1 ZCCHC18 ABHD4 HSF1 ANXA5 MARCHF3 RIOX2 CDC42BPB AOPEP TMEM268 OR13J1 MTHFR FURIN STAT4 MTMR2 PSMG1 SLC35F3 CEP170B RPL23A MYO1E SIX1 SLC25A44 CENPP SPIN1 MEF2D PROP1 WNT3A JUNB NUPR1 GPR63 SEC61B CNKSR2 TLE4 TTF2 BBS1 GALNT3 CSF2 ITGAV DNAAF9 TOB2 ACER3 TBL1X EIF2B5 GNE ZNF519 PTGER2 VARS1 TMC8 ARPC1B RHEBL1 ERICH1 ATP7B ST8SIA6 SNRPC EPCIP CCNK KLF3 ACSL5 ZNF732 SNX16 DBF4 AMOT CMPK2 CAPRIN2 C3AR1 SLC2A3 MLKL H4C3 FANCD2 UCHL5 WEE1 CXCR1 SPATA6 DPY30 P4HA2 NFIC PECR VAMP4 NUDT4 PCLAF DIPK1A DPY19L4 GARRE1 CD320 SETD1B USP28 DAAM1 CCNA1 TYMS ST6GALNAC3 IMPACT PAICS GBE1 RUVBL2 RRAS ENG RNASE6 S1PR4 SMPD2 LAT SIAH3 NOP16 RANBP1 SERINC5 SLC25A37 RCC1 CPVL LY6E CAPN3 TFDP1 RTN4IP1 ZNF267 ANKRD26 EXOC3 ACTL6A ZNF208 NUP205 MAN1C1 SCAMP3 STK11 BRD4 HSPA5 AFF3 IL18R1 H2AC21 GLA FOXM1 TUFM CYB5R5 TAP2 LBR RETN ITGAX STK38L HLA-DPB1 CYRIB MTFR2 AURKB IL2RB FAM222B MANF TAP1 KLF7 UQCRH VCF2 MTHFD1 ATAT1 RAD51 PCBP4 GIMAP8 OR51V1 LIN9 INF2 GNG12 CIP2A POGZ EMC7 GATA3 CHEK1 KIF15 ZBTB20 TP53BP2 ZNF518B SUSD6 LGALS3 YAP1 MBD2 LMCD1 SPC25 SLA ITGB2 CNPY2 PAF1 KIF14 PSMB10 RUNX1 PLD2 PARP8 SLC4A1AP USP49 LGALSL CDKN1B UTP18 PLEKHG3 TCERG1L CYB561D2 SYTL3 ATXN1 RSAD2 FANCI MICAL2 ANXA1 UBN2 CHAF1B KDM5B GLB1L PCGF2 FOCAD CYP2U1 E2F4 IGF1R ZER1 JHY CCDC102B ATF7 NTRK2 RBMS2 TAF1B SIRPA FAM171A1 FLI1 H4C2 NCAPG CELA2B RCBTB2 TTF1 CHCHD2 CDCA3 ANKRD6 PIMREG H1-3 IFNB1 CLU AFDN TLR2 RASSF3 RASGRP2 NLK PGLYRP3 MDH1 CDT1 APOBEC3H SH3RF1 KIF18A HAUS6 TMEM200A DPY19L2 HNF4A STARD6 KMT2D H2BC13 ST3GAL1 C11orf71 CENPN TICRR TIMM10B RAVER2 BMF GABPA ILF3 ARL4A BCORL1 TXN KLHDC1 UXT CDCA7 CLIP4 DTYMK NKAP ARSG RYK GMPPA ATP5F1A TRIAP1 SAE1 CD6 MYB NUP85 CHEK2 ALKBH1 MAP2K1 ERMP1 EDN1 PMM2 TGFBR3 DDX39A PPIL1 SNRPN METTL16 TYROBP CDKN1A NBEAL2 VEZT GLIPR2 CDC42SE1 NOM1 TACC3 DNAJC28 PAG1 CNN2 RPS6KA1 TPRKB RASGEF1A NUP160 PUM3 PBK H2AC15 SLC7A1 MYO1G CENPI IER2 ASIC1 BID ZNF189 S100P RNF170 MAFK ATM CCDC150 FBXO30 TIMM13 DOCK7 EPB41L5 LGALS1 ZBTB32 ILDR2 MRTO4 FHL3 UBL4A HLA-DRB1 LYN LMNB1 BRCA2 SLC16A6 CD79A IL9R RNASEH2A MCM5 CCDC92 FOXP1 AEN PDE6G RASGRP3 RPS27A KIF23 CCDC88A CD200 ZNF281 CCNB2 HEXB TM6SF1 FKBP11 HAUS4 KLLN ZBTB41 TCF7L2 SPTLC3 UBE2Q2 MARK4 GPR150 ORC6 CGAS CDRT15 PRDM1 CBX5 MAST3 CDCA4 BRAF NYNRIN PDCD1LG2 TBX21 LPCAT2 RHBDF2 PRKACG CAMTA2 KLHL2 NET1 CEP70 RUVBL1 GINS3 NOX4 CRISPLD1 ATN1 NCAPD3 ANXA6 SSTR3 CHST15 HABP4 NUP62CL POC1A CD52 ELAVL1 CHD9 ARMCX1 COXFA4 MESD PGLYRP4 CCDC122 AHNAK WASF3 GADD45A NCAPG2 LRRC8C HSF2 PARP9 RAD51AP1 SLC10A1 RPL29 DNAJC24 RERE ATIC NEO1 MCTP2 FCER1G RNASEL POFUT1 H6PD OAS3 GIMAP6 TSR1 PMCH DDIT4 GNMT CLIC3 CYBA OIP5 TNFRSF9 GNA11 CACNA1F DBI GRAP2 LRRC8A NDUFA1 TSPAN33 OBP2B ZNF223 MICALL1 SMAD6 PSME2 P4HA1 MUC1 DTNBP1 PLEKHF2 IFI30 TRUB1 CDH1 TMC6 TGFB1 IL13 TTC21B PLEK2 PP2D1 HAVCR2 CEP55 ANKRD50 SEC11C ZFP36L1 MRTFB PFKL NCR3LG1 TNF IFT74 SLC35B1 HAUS8 R3HDM2 LRRC66 BARD1 ABCB6 PRPS1 SNUPN NSD3 GPC3 SEMA4A RTF2 ZNF843 ATP2B1 RAD54B TNKS SATB1 BBS2 PSMA5 RUMY1 CRELD2 ZBTB10 POLA2 WHRN VDAC3 AURKA BACH2 BOD1L1 PLAG1 ALYREF BUD31 ST8SIA1 ATP5ME ABHD14B E2F3 PHACTR4 TOX2 CCR7 EXTL2 MRPL13 CCNB1 EPHA4 QPRT OSM AFF1 CDC20 UEVLD MAP1A H4C11 FXN ATG16L1 ASNS
Column: 41467_2021_27087_MOESM7_ESM.xlsx-Sheet1-Supplementary_Data_4_RAD001_TGFbeta_treatment_-_Transcriptome
Caption: Supplementary Data 4

Genes (1122): IER2 EPB41L5 IL10RA CD55 CBFB C5AR1 MTAP GKAP1 BPGM RASGEF1A IL13 BIRC2 RCBTB1 FHL3 MYO1F TAF12 PRKCB ABCA2 NEK4 TTLL12 LTB IL2RA GRK6 FURIN CHRNA6 ITGA3 DAPK1 TRIB2 TAS2R31 HTATIP2 IFNB1 BFSP1 RXYLT1 NHP2 PPP1R2 MYEF2 SNAPC1 TNFRSF4 RAP2B XPNPEP3 NPC2 LY86 RUNX1 PRKCD JUN NLRP6 ZNF827 MIF CYTH3 CFAP263 GNPDA2 TTC8 MMP25 ABCC4 TRPC3 BCAR3 PRKRA MCTP2 ZNF358 GZMA HLF CD274 GATA4 USP45 IRAK2 MTIF2 COMMD1 CHIC2 RRM2B ZMIZ1 PRKD3 ARL4D MCF2 FOXP4 NCBP3 F11R SPATA22 ANPEP ST6GALNAC3 SNRPN CDC25B OPN1SW YPEL2 CBX5 RUNX3 NKAP GDPD1 GPHN IL5 SLC38A5 MID2 CTSW CD81 BAK1 TFR2 AHR HLA-DMB ANKRD26 SAMD3 AURKA GPR34 CYB5A IP6K2 SRF RRAS2 MYO6 H2AC1 TMEM87B PPY ALG14 THBS1 PRKAR1A ZNF680 GPA33 NKD1 FSD1 IRS2 CD24 GPR63 ZC3H8 SEC62 RCN2 DUSP10 ST8SIA1 CLUH ZNF610 CCR4 UEVLD ZCCHC18 ROGDI SLC14A1 PTK2 DNMT3B PDE6G SH3RF1 GATA2 AASS ERCC6 USP27X CAAP1 PDE4A EIF4E3 ZNF470 MRTFB TMOD2 PCNX2 SATB1 MAP9 CYP1A1 MORC2 MYB SPIRE1 EP300 BCL10 MEST CLIC3 ZNF284 NUDT5 IFNG DCPH1 LETM2 CFAP418 UBE2E2 LRRC8A KDM6B ZNF280B CAMSAP2 TNF NRIP3 SFTPA1 CD52 IFT74 SYVN1 SOS2 ATAT1 CSPG5 ZNF688 NBEA DHFR2 ZBTB16 IRF4 SMAD4 CCR1 TTC21B SLC13A1 CEP290 TOX2 CWC22 MAP3K14 SMAD2 SIRPB1 CD99 DIXDC1 TRIP11 IL1A ROCK2 PIK3CD AOAH PPOX RBPMS PARP15 RARG NDN IL27RA TMEM117 NOP14 SPTBN1 HLA-DPB1 SULT1B1 ENPP2 ZNF853 SOCS1 NFE2 ITGB2 DHDH TNFSF13 GSE1 PFKFB3 PTK2B LONRF3 ELOVL4 PDLIM7 WNT3A MAP3K8 DUSP6 PKP2 NHLRC3 CD101 PCYOX1 SPP1 MANSC1 GALNT3 CYP7B1 PRICKLE1 RASA3 FBLN7 IGF1R IL2RB VSIR LAIR1 CSGALNACT1 FBXO30 GDPD3 MAGED2 SLC16A6 SCGB3A2 ZC3H12D CASD1 HAVCR2 CCDC88A BRD4 ZCCHC14 CST7 DGKD TMED3 CYP27B1 KLRF1 ACADSB GATA3 CREBBP KRT35 FAM53B AMOT ST8SIA6 JAK2 STX3 SHC4 SUOX FXN NFATC2 HDAC6 IFI30 PAGE5 OBP2B CCDC112 SPTLC2 SCCPDH RAB24 PPIF ENOSF1 PLEKHG3 RNASE2 ZNF148 MYL3 CCNQ SP4 ZFP36 TOMM40 IGSF9B CSF1 DDX5 MOSPD2 PDGFB PPP1R13L SNX25 TLR2 DYRK1B FLNB ZBTB18 PDE3B NCR3LG1 TRIM71 FER PKM NOP16 ACER3 RTKN2 GRAP2 CSF2RB MICAL2 ATP11C LPAR4 TFAP2C SYTL3 GSDME IKZF4 RGS10 DCLRE1A CRLF2 MVB12B RASSF1 LRRC39 CNN3 ETAA1 PLCL1 EEIG2 LRIT1 IKZF3 NSD2 CATSPERE RAF1 OCIAD2 IKBKG MYD88 FLI1 DPY19L2 EGLN3 ACSM3 PAK1 TAF4B IL18RAP LRIG1 RLN1 GRK4 CLIP4 LAMTOR5 LYZ E2F5 ADAM8 LDLRAD4 SNX8 NRROS IDS CRP WBP4 FEN1 CGAS LGALS3 CCDC152 CENPW ZNF768 TTN STK31 CIITA ZBTB32 INPP4A FNBP1L AHCYL2 ZNF654 UGT3A2 FDX1 TNIP3 BCL6 DNAI2 JHY ADD3 MAP1A FCRL4 E2F2 MTFP1 CXCR1 ARID4A ZFP14 LIG4 ST3GAL5 ADD2 ROM1 SCOC PLD2 NFATC3 APOBEC3F SPRYD7 SNX18 ARHGAP18 PRAG1 NSD3 HNRNPAB ZNRF3 MYH6 ZDHHC21 PSTPIP2 KRAS NREP MAP3K1 FOXP3 DACH1 ABLIM1 MXD1 COL6A3 PMEPA1 DOCK7 TMEM200A ABCB7 ESR1 P2RX4 IVNS1ABP CDK2AP1 PTGFRN GCNT1 PLAUR BORCS5 ARMCX1 LCK CHORDC1 GIMAP4 PLK2 TRPC1 CEP112 TP73 SMAD7 SETD7 IL7R ASIC1 RUVBL2 PDCD1LG2 HLTF GABPB2 ITIH4 USP35 BRK1 NME1 IL9 SIDT1 PDIA4 PLCG1 MYO5B PRKAR2B FLVCR2 HCN2 FLT3LG NBPF3 KLF8 COXFA4 RCC1 PROS1 ARID5A STK3 NR4A3 CSF3R CMPK2 PLAG1 PKIA P2RX7 ABCD2 ARL13B PIM2 JMJD1C NCALD MYBL2 H2AC8 LMCD1 PDE7B NLK NUPR1 ETS2 KLF3 HYOU1 PPARG SYT11 MZB1 RGS1 LIF GRAMD2B SCFD2 SMAD3 LPCAT2 SGPP2 IKBKB DRC2 CD59 NECTIN3 HSPA5 ANKRD6 RFX5 PREX1 SAMD10 EMP3 ZNF430 SEC13 GBP6 LRRC1 KCNMB4 SLC9A7 CRIM1 ZDHHC15 BBS5 RASGRP3 CEP126 HLA-DRB1 C1QTNF6 SLAIN1 NCKAP1 NRSN2 IDH1 CD48 GALNT10 LTA PCSK5 GPAT3 NOP53 ARHGEF11 DVL3 PCBP3 EBI3 TNFRSF1B OSM NLRP1 BMPR2 TOGARAM2 ERN1 SSX2IP GIMAP5 H6PD RAB18 TGFB1I1 LRRC63 TCERG1L FARP1 SELENON PRKD1 RAB33A KLF2 LMO4 ZNF324B ARHGAP25 VCL TMEM116 DNAJC28 ANKAR NRN1 MDM4 IMPDH2 SSRP1 ITGAM SEC24C GPR157 RNASE6 FANCC RCN1 NAA16 FBXO32 RELB CRTAP CDH1 MTHFD1 GAL3ST4 HLA-DMA MAP2K1 STK38L INTS6L MSRB2 SAMHD1 RELA ICA1 ELMOD2 RBMS2 RAMP1 TGFB1 CD80 DUSP4 DNM3 TPST1 CA5B LRRN3 APOL3 SREBF1 IRF1 GPATCH2 SPATA6 IMPA1 RPGRIP1L FCER1G GBP5 GLT1D1 AFAP1 CD44 RLN2 DNAAF9 TGFBR3 ANKRD50 TRO MAML2 SPMIP4 RALA LNX2 MYO7A DNAJC12 ODR4 CEP70 ZNF774 IRF7 RYR1 SAMD4A NYNRIN PHC1 TET2 NFKB1 AFDN CHST10 GABPA XRCC6 ITGB7 IL18R1 S100P PCBP4 ACVR1C ZDBF2 SPATA1 LGALS1 GSTO1 PLD6 TGFBI ZMYND10 MAPK14 ILDR2 DOCK8 S1PR4 SIAH3 NCS1 STK11 HSPA2 HLA-DRA ODC1 EDN1 ADA2 IFNGR1 STAG3 LGALS8 CASK PLXNA3 IGFL4 C1QBP MAGEF1 PHLPP2 CBLN3 TRAF2 RUMY1 RGL1 CALHM1 KTN1 PLXNA4 STAT4 PIM1 IGFBP7 RASA1 MAP3K12 ENG PRDM1 SAE1 STARD6 IL3RA RASGRP4 ZBTB20 BCL2L15 ETV6 SDCCAG8 PLEKHF2 ADSL RTN4IP1 LAPTM4B PTPN14 ADTRP RIPOR2 TNFRSF8 DIPK1A CTLA4 CD40LG UBASH3B MAGI3 SLCO4A1 ARHGAP5 GSTT1 PDIA5 NCR3 CSF2 WNT5B ICAM2 SEC24D CELA3B PARP1 RSAD2 DUSP5 ARHGEF18 ITGAV TSLIG3B SEMA7A KIF5A TOP6BL EXTL2 EBP SEPTIN8 IL22 IL21 ZNF287 ART4 GCA EZH2 ITGB1 CCL22 SFXN2 TNFSF13B PLEK2 MKRN1 MMP2 TOM1L1 PIK3CB CREB3 DNPH1 XBP1 IL9R ZDHHC23 EXT1 TNFSF4 INPP5D CATSPERB CRISPLD1 RIOX2 TNFSF18 MAP3K5 ANKH TRAF6 CSF2RA EOMES H1-3 USP46 CLPTM1L CLIP3 HSF1 ZNF763 ENOX1 NAE1 RASA4B PPIP5K1 ZNF678 USP49 OLFM2 LZTFL1 CD300A IFNAR2 MYDGF DRC9 GGT7 POLK IL6R EPHA4 AHNAK LASP1 TRIAP1 SCRN3 MAP4K3 ALCAM HABP4 KCNC3 COLEC11 CHST15 CORO2A TNFSF10 IL6ST UBN2 DHRS3 TUBG2 MYOD1 SLC2A3 C5 SERAC1 IL4 DYRK3 INAVA ZNF607 TKTL1 UBXN2A CHGB BEX1 CDS1 ANTXR2 CTSS NOSIP GIMAP6 SOX4 STX2 AJUBA CNIH4 SPON1 GIMAP8 CALCOCO2 CLSTN1 SRA1 H2AC16 DPY19L4 IRAK1BP1 ANXA1 TDP2 CLHC1 CDK5 SSB AKAP5 IGFBP6 SARDH PTGIS TMEM71 SCAPER PTCHD1 ZSWIM3 MRC2 LAT CCDC122 RHOU GSAP SIRT1 HECTD2 TUBB4A PPP1R16B NINL ZSCAN2 RGS16 IRF2BP2 SGCB RETREG1 RASGRP2 EIF5AL1 TMEFF2 QPCT YBX3 TUFT1 ZBED2 CLDN1 AFF2 ERBIN ZNF283 LSR RAPH1 TXN SBK1 ANKRD42 ALDH5A1 PHAX SLC22A17 TSPAN33 GARRE1 CD200 NFIL3 CACNB3 FADD MUC1 KLHDC1 PGM2L1 SLC16A14 CCDC141 NIPAL2 STRIP2 ENPP4 CD180 PALS1 TBX5 ATP10D CCNA1 PRKCQ ZBED6 NR3C1 FKBP11 ZNF429 CTTNBP2NL VDR SPTAN1 IER3 SUSD1 SMARCB1 SNRNP48 CAPRIN2 PTGER2 CTSL FAS NXPE2 F5 BACH2 KCNH4 TRADD SSR4 STARD3 HOMER2 RDX GALNT2 TSPAN18 PKD1L3 UBXN8 CD2 ELK1 RPS6KA5 ATRNL1 ST3GAL1 HK2 GPR146 DTX1 RNF157 NPM3 ENO1 USP53 WASF1 SLC12A7 BCL2 TSPYL2 INPP5F ELF4 BAG3 RAP1GAP2 MREG TBX21 TLR3 ZFP28 BMP2K SETD1B ATP1B1 PLK4 DOK2 NBEAL1 YAF2 ZNF681 ELOVL6 FAM169A SENP7 MEOX2 USP12 HFE GDPD5 ZBED11 ROPN1L SLC15A4 MYL9 HNRNPC ARSG MARCHF3 LMLN ZNF605 KLF1 TMC8 OCRL CSNK1G3 DSG2 CPLANE1 NKG7 EVA1C TIAM2 ITGAE ZNF235 GLIPR2 POLI DNAJB14 TMIGD2 NCF2 CDC42BPB MORC3 TTYH2 FSTL5 MARCHF2 KIAA1671 MLXIP LTBP4 SAV1 RALGPS1 POLR1B SPI1 CREB3L3 GAB2 TSPAN13 IFT54 UXT SIPA1L3 GFI1 NUDT11 SND1 RARA NOC3L CXCL8 CCDC186 SEC14L2 TFRC S100A4 HNF1B ETV3 BCORL1 IGF1 CHKA RAB37 CD79A RNF130 BRD2 S100B IL1RAP TMOD1 ITGA4 YY2 TNFRSF9 RFX3 EML3 CD86 MAPK8 ITGAX PGBD1 CCPG1 TRMT1L PTGDR VASH1 RHPN2 TNFAIP3 RD3 ZNF189 H2BC15 TULP4 EVI5 TIAM1 FAR2 GXYLT1 NPR2 ADCY7 GPR132 BBS7 CDC14A DENND11 MINPP1 ADA GPR150 BCL3 TIGD2 ANXA2 AK5 RRAS TRUB1 FAM13A PXN ZNRF1 ZNF616 SERPINI1 MARK4 RPN1 UPK1A LACC1 TBXA2R ID3 KIT TGFBR2 CD3E ABAT MYO1D CCL20 ZC2HC1A FOSL2 UQCRH CCL21 ZNF469 FAM135A DAAM1 SLC41A2 TEFM IL23A FMNL3 PCGF2 RASSF3 BZW2 CDK14 PTGER4 HOOK1 WAS AAK1 MCF2L2 ADGRE2 IFNLR1 SYTL2 MYC SLC25A10 GNA11 PCMTD1 TNFRSF11A GYPE TBL1X NR4A2 NKIRAS1 FLCN CTR9 RIPK3 RABL2B TAGAP ARMCX2 MIB1 FAM174B DNAJC18 ZDHHC14 CACNA1C TMED9 SEMA4A NAP1L3 CPT1A RPP25L VEZT PDGFRB EXD2 SMAD6 DENND2C CLU IL7 ACO1 SKAP2 SLC7A11
Column: 41467_2021_27087_MOESM5_ESM.xlsx-Sheet1-Supplementary_Data_2_TGFb_treatment_-_Transcriptome
Caption: and downregulated transcriptomic and translatomic mRNAs across all treatment groups were compiled (Supplementary Data **2**)  Supplementary Data 2

Paper: PMC8632918 (part 2 of 3)
